Paper: PMC5227060
Source: Rummagene, which extracts columns of genes from supplementary tables. Genes are given as human symbols even where the study used another organism, and not in the table's order.

Column: bonejointres-05-594.nxml--Gene_symbol
Caption: downregulated genes. The top ten most signiﬁcantly up- or downregulated genes are listed in **Table II**  The top ten most signiﬁcantly up- or downregulated differentially expressed genesIFT52LYRM2UBE2BIRAK3PIGKNRIP1CCDC91YARSUSP9XC11orf58GFOD2EPS8L3TCF21TXNRD3LINC01136SEMA4FTRIM25GATA6USP19CLEC1A
Genes (19): C11orf58 CCDC91 CLEC1A EPS8L3 GATA6 GFOD2 IFT52 IRAK3 LYRM2 NRIP1 PIGK SEMA4F TCF21 TRIM25 TXNRD3 UBE2B USP19 USP9X YARS1
